Paper: PMC12417832 (part 2 of 2)
Source: Rummagene, which extracts columns of genes from supplementary tables. Genes are given as human symbols even where the study used another organism, and not in the table's order.

Column: noaf033_suppl_supplementary_tables.xlsx-Supp_Table11-Unnamed_1
Genes (1950): TBL3, MTREX, NUP188, RPL29, RBM4, NOC3L, SDF2, PRKCSH, NME4, LYAR, DNAJB11, GET3, SEPHS1, OGA, PPM1G, DIMT1, ARHGAP17, CORO1B, RPL27A, SNRNP200, STT3A, SLC25A5, DHX30, FAF1, PKM, NFKB2, SUPV3L1, DDX50, MTCH2, GART, STMN1, CRABP2, OXSR1, SLIRP, MLEC, IPO7, JPT1, HNRNPA3, QDPR, EIF3I, CALD1, RAC1, EPRS1, PLRG1, FKBP10, PITRM1, RPL22, NRDC, FXR1, ATP1B3, STAT1, TMX1, RPL24, DIAPH1, C1QBP, PES1, PSMD13, RPL36, ABHD14A-ACY1, SLC25A24, TOP2B, GOT1, GNL3, FSTL1, MRPS31, EPB41, CIRBP, PDS5A, UBA3, MOGS, PSMA3, GSN, NPTN, SNRNP40, PDHA1, ARHGDIA, MRPS34, CUTA, RCL1, ARF6, EBNA1BP2, DYNLT1, SF3B3, CTSD, DPYSL2, RPL23A, SSRP1, PGD, HMGCS1, SAMM50, FARP1, ARCN1, TALDO1, CRYBG1, CDK6, DDX19A, MVB12A, DECR1, WDR12, ADNP, SMARCC2, ACIN1, PLOD1, MMP14, USP14, COPS6, SNX1, AP2B1, ABCB6, RBBP7, TUBB4A, NUDCD3, TATDN1, MPHOSPH10, HNRNPH2, GTF2I, WDR1, AHCY, CDC5L, ZFYVE16, PHB2, TCOF1, SOD2, RSU1, MRTO4, HMGB1, DDX3X, PRRC2C, PSMD11, CNOT12, TBL1XR1, RPS9, ARL2, LAMC1, SRPK1, ANP32B, EIF1AX, ERLIN2, SH3BGRL3, ILK, USP15, NARS1, HDAC1, TECR, ANPEP, RNPS1, ZC3H15, NAP1L1, LPP, RPLP2, NDUFS2, EHD1, AKR7A2, RCN2, DHX9, RPL12, CLIC1, GSTP1, NCLN, PTPA, GORASP2, ERLEC1, ACAT1, SEH1L, HUWE1, DNAJC2, PCYOX1, MMS19, CDK11B, UTP15, CSNK2B, TMTC3, HSD17B10, SCRN3, NIBAN1, CDK2, DHCR7, RAB23, ECE1, CLIC4, RPL7L1, RPL28, SDHA, AKT1S1, GPS1, CHAMP1, GFPT1, CRYZ, CCAR1, RBPJ, SEC11A, EML3, RPS23, EIF5A, NOC4L, CSK, RPS21, ALDH1A2, ALG5, RCC1, COASY, HTRA2, RPL18A, GLUD1, MRPL39, RBBP4, PPP4C, SUN2, RPS12, PSMD1, DLD, CYCS, CCT6A, EIF4A1, NSF, ANXA6, GPHRB, TXNRD1, MAP4, CAPRIN1, LIG3, SH3GL1, CAD, FBXL18, RRP8, ALCAM, BYSL, TUFM, TUBA4A, MYBBP1A, ACOT9, WBP2, MAP1B, ACSL3, FABP3, SNAP23, TNPO1, ERGIC1, FLOT1, ADRM1, EIF4B, TPM3, XRN2, UBAP2, HSD17B12, PDIA3, SF3A2, HEXA, TMEM14C, RPS19, UQCRC1, NIFK, PPIL3, H2AX, TOP2A, RNMT, PGAM1, WDR3, SAFB, KPNA2, UROD, KIF14, STIP1, HDAC2, AARSD1, BCS1L, EIF2S2, ASNS, TCEA1, WASHC2A, FSCN1, RSF1, SLC29A1, RPS18, TPM4, IGF2BP2, CRMP1, PSME3, CTSB, CAST, KPNA6, GOLT1B, CLPTM1L, RDH10, SNRPD1, LRRC40, LAMB1, RPL17-C18orf32, MPZL1, CAPZA2, PAK2, GNAS, ECH1, CPT1A, FKBP9, BRIX1, PTGES3, CMPK1, CRKL, KRT9, PPP1R12A, FLNB, TOP1, TRMT10C, GBE1, RPS15, NMT1, HNRNPR, TUBGCP3, ELOC, AKR1B1, DDX6, BAG6, DNAJC7, PPIF, RRAGC, EPHX1, SELENOO, CAPZB, UBR5, RPS3A, ADK, RSL1D1, ROBO1, ATF1, PHIP, ADH5, PHB1, GLG1, GAPDH, LTA4H, RPS11, NOP2, TF, CD276, LSM1, PUM1, NPC1, HSPB1, MLLT11, HACD3, AIMP2, SMC3, APRT, EIF6, EIF3C, RAB1B, POGLUT3, FKBP8, IDI1, PSMD12, TOMM34, NT5E, NAMPT, KANK2, WDR4, ATXN2L, GNB1, PDIA4, POLA1, HM13, TRIP13, NT5C2, RBM39, PDIA5, ARHGEF2, TRA2B, RARS1, LACTB2, RPN2, MYH14, CDC20, GLO1, TUBB3, PRPSAP2, MAP1A, GCSH, ACACA, TMX3, CKMT1A, PGM2, SRSF3, TRIP12, ABAT, METTL13, WRNIP1, FTO, MRPS35, ITGB3, PREP, CRELD1, DLST, ELOB, HINT1, THOC6, SLC25A3, WDHD1, CACYBP, YKT6, MPST, MAT2B, ERAP1, FGF2, LMNA, UBE2L3, TBCA, GANAB, SLC25A12, TIMP1, BCL2L13, ATP6V1C1, VDAC2, H2BC15, NIPSNAP1, TRMT1L, SMARCD1, PSMB1, RNH1, BABAM2, EIF4G2, ARL8B, DDX55, ACAT2, DOCK7, SRSF4, PSPC1, PSAT1, ACTN1, GMPPB, GPX4, MDH2, PRDX5, NUP62, P3H3, LAP3, THOP1, TLN2, XRCC5, RPL6, PALLD, CALR, NTMT1, PPIB, MAGOH, TRNT1, IGF2R, TRA2A, LSM2, PACS1, SRP14, HACL2, ZRANB2, PDLIM1, CTR9, OGT, TXNL1, CFL2, HYOU1, YES1, CTTN, TUBB, SSR1, MRPL24, RFC5, NCBP1, RPL15, ZC3H18, RPS10-NUDT3, NTPCR, HNRNPAB, PSMC3, CSNK1A1, DLAT, MTAP, GNPNAT1, HMGA2, CPT2, DSTN, SUB1, RUVBL1, RCN1, TUBB4B, AHNAK, PLCG1, CLTC, ITPA, CSRP1, SAAL1, P4HA1, GCDH, TMA16, AKAP8L, PAF1, DNAJA1, DBN1, RPL7A, RPS2, CSTB, ESD, ZPR1, ELAVL1, POLDIP2, GTPBP1, VDAC3, BRI3BP, STARD4, UTP4, EMC7, PPP1CA, PSMB3, PSMB5, OAT, TFRC, GBF1, MYH9, DRG2, SUCLG1, ENO1, HNRNPD, GRHPR, EIF3L, CHORDC1, TMEM106B, TUBA1B, RPL35, UBAP2L, PHPT1, RBMS1, MCCC2, ARHGAP1, STAG2, KRT6C, PDCD6, PPP2CB, GSDME, RPS25, MOB1B, NOP58, H1-0, PSMB7, FLAD1, FASTKD4, KHDRBS1, PQBP1, HADHA, GAK, PICALM, CTSC, LUC7L2, NLE1, CUL2, FN1, HDGF, BRD4, THRAP3, NCSTN, SUFU, ALDOC, ARPC1B, LEO1, NUDT1, STRBP, DYNC1H1, MEMO1, DDX39B, TRIO, TMPO, UMPS, NACA, CAND1, PGM1, UBA1, CTNNBL1, PCCA, NCKAP1, ME2, CNPY3, FUS, USP19, RBMX, ARF4, PDS5B, H2BC17, CAP1, FARSB, PABPC4, DNAJC9, MAPK14, GLRX5, FASTKD2, COPG1, PUM3, CETN2, BLVRB, PRKAA1, RPL32, HK2, SLC2A1, USP7, MCTS1, ACLY, FLG2, SND1, RSL24D1, PRPS2, CAMK2D, CKAP4, BCAT2, STRAP, MRPS22, UCHL5, RAN, PPIA, SEC24B, SKIC8, ROCK2, USP13, AHSA1, STAU1, NAP1L4, RPS6KA3, IARS1, DNAJC8, PRXL2A, RPL11, ATP6V1E1, VIRMA, CHD4, DPYSL5, RALA, RBM28, DCXR, PIGG, TRMT61A, PFN1, TMX2, FHL1, TBL2, STOM, PPIC, KARS1, HARS1, LARS2, NLN, HLA-A, HMGA1, KPNA4, TM9SF1, CNN3, MATR3, DPP9, PFAS, SLC25A6, RPS7, IPO9, ATP6V1A, DSG1, SMARCB1, SAP18, DHX36, IFI16, PRPSAP1, NUP50, MTARC1, UBA5, FTSJ3, RAB3GAP2, TM9SF3, ACTC1, PTEN, LPCAT4, SLC12A4, HNRNPH1, GALK1, HDLBP, UBE2V2, SLC3A2, PSMB9, ARF1, PGK1, TUBB6, SLC25A13, PC, GDI2, LRPPRC, RPS3, KPNA1, PCBP1, PNN, TUBG1, CNBP, PARP1, EIF3B, GARS1, NUP153, RTCA, AFDN, SELENOH, ARFGAP1, RAB11B, NAV1, DDAH2, COL6A1, CADM1, APIP, U2AF2, PTMA, MARS1, STK24, NELFCD, ACOT2, GNB4, SEPTIN10, ZC3HAV1, SMARCE1, P3H1, SEC63, EMC1, YBX3, CCT2, PDCD11, FDPS, RBM10, AARS1, CLPX, CCT3, PSMD8, SMC1A, PSMA1, DHX15, PPP1CC, SORD, GFM1, RPL4, CAPN1, SEPTIN11, POR, HTRA1, PRDX2, VARS1, H1-4, DNAJC11, PLOD3, MVP, TMEM126A, MGST1, MCMBP, LLPH, IK, RAD21, ECHS1, ATP5F1C, EIF3H, NDUFS3, DFFA, PRKDC, GMPR2, EIF3F, HNRNPUL2, SIGMAR1, RACK1, EIF3K, PPIH, PPP4R2, UXS1, UBE2D3, PDCD4, SEPTIN9, ACYP1, CCDC47, RFT1, RPIA, MCAM, NDUFS1, IPO4, FERMT2, SUPT16H, MCM7, CORO1C, TARDBP, LUC7L, SFSWAP, IDE, PLOD2, SDCBP, PPP2R1A, PGM3, PNPT1, PFN2, RPL23, NIT2, PCNA, GDI1, MRPS30, CYB5R3, PAPOLA, CCT8, ATIC, DNPEP, PABPC1, TP53BP1, NUBP2, MT-ND4, CALML5, MTA1, CLNS1A, CIAO1, S100A11, LEMD2, DDX17, DYNC1LI1, UBE2E2, PRPF19, UBE2M, AAAS, PSMA4, ANXA5, HSPA5, KCTD12, ATP1A1, GSK3B, HSPA8, AGPS, LMAN1, UFD1, UPF1, EZR, WARS1, ABHD12, DBNL, SRPRB, PLS3, MANF, RBM3, FUBP1, RPL37A, PABPN1, SPCS3, PRAF2, RCC2, VAT1, GFUS, TIAL1, TFCP2, TMEM43, H2AC4, ACP1, TMED9, SNRPD3, LGALS1, YTHDF2, CSNK2A1, MT2A, DDX21, RPL36A, USP5, GPI, CAND2, PSMD2, PTPN11, ZFR, PPP2R2A, SF3A1, DARS1, MRPL45, CAT, UGDH, FBXO7, CDC123, ERP29, HECTD1, EDEM3, EIF4E, VPS35L, SREK1, TPR, HIBADH, G6PD, CNDP2, POSTN, COPS3, EEF1D, NT5DC2, EWSR1, CHCHD3, LARS1, TXNDC12, GHITM, TTYH3, SF1, PSMA5, MESD, VDAC1, SAR1B, SARS1, ANXA11, ITGA6, VCP, RO60, LANCL1, FIP1L1, ACTN4, RRP12, XPO5, PITPNB, SCFD1, MYG1, SERPINH1, RPSA, LRP1, MTDH, DNM1L, RPS4X, PURB, SEPTIN7, TIA1, TUBA1C, GGCT, RPS26, ICAM1, PRPF31, IWS1, MYO1C, COPB1, NOMO1, LASP1, MRE11, CORO7-PAM16, GALE, GMPS, RPL8, ECPAS, SERPINB6, CSTF1, DSG2, RACGAP1, RPLP0, ARIH1, ZC3H13, LETM1, TOMM40, SLC30A7, ENAH, PPT1, EIPR1, RPP30, DCTN4, ACO1, ESF1, MCM6, SRP54, GTF2F2, YWHAH, LRRC47, PRKACA, SSR4, SRM, TAGLN2, RAB3GAP1, CRIP2, ALDH1A3, INTS13, CWC27, YTHDF3, AIFM1, BCCIP, CALU, SRSF10, GNAQ, PSMA6, SON, H3C1, SMARCA4, NELFE, UBE2O, DDOST, RAD23B, DDX42, RPL10A, UHRF1, RPA2, SPOUT1, CDC37, MTA2, RPN1, CLPTM1, DHPS, ANKHD1, USP9X, TMED10, KYAT3, RBFOX2, FKBP4, HSPA4, SNRPB, POFUT2, VAPB, TRMT11, LGALS3BP, PPP2R5D, PYCR2, NSA2, MME, GCN1, SACM1L, CLUH, DDX1, BLVRA, NDUFA13, RPL21, RAB1A, WDR5, AAMP, HIBCH, VPS35, UBA6, TBC1D15, CTNNA1, PCBP2, PPP6C, ISYNA1, NUFIP2, DDX46, RPL9, SSB, KDM1A, MSH2, YWHAQ, SCAMP2, SF3A3, HNRNPA1, RAE1, CKB, CD2BP2, BIRC6, UBE2Z, HMGB2, GSPT1, PFKL, EXOC4, NUDCD1, SCCPDH, WDR26, PRCP, PPP5C, SRSF2, POGZ, ASH2L, GEMIN5, DDX23, DDB1, TIMM23, PPAT, RPS14, ANP32E, ALDH18A1, NUCKS1, H1-3, RHOA, RABL6, GNAI2, GNB2, MRC2, PYGL, MAGED2, ORC2, FEN1, KRT10, HNRNPDL, DDX49, TARS1, PAAF1, EFTUD2, CPSF7, DDX27, FKBP1A, RUVBL2, APMAP, NUP160, TWF1, MAP4K4, PRDX1, NT5DC1, TFIP11, ALDOA, PAICS, KYNU, RTCB, RPL27, MAT2A, DBI, EARS2, AGFG1, RPL30, AATF, SSBP1, IARS2, DDX39A, CAPNS1, SF3B2, RPS27, NIPSNAP3A, TMED4, SCP2, SGTA, SLC25A11, RPL34, LDHA, GTF3C3, ACTBL2, UBXN7, EIF2B3, TPP2, NPM3, NDRG1, DPYSL3, TPT1, DHX16, UGP2, PIN4, CD70, DCAF13, SNCA, KPNA3, ATP6V1B2, BMS1, EPB41L3, MVD, PEBP1, EIF3J, RBM12B, MAGT1, HK1, BIN1, MYH10, LSM8, RAB2A, LONP1, OLA1, LMNB2, POLR2A, SUCLG2, TPBG, PLAA, UTP18, MAPK1, ATAD3A, RPS29, ATP5MF-PTCD1, POLR2H, ACADM, HNRNPU, CKAP5, EIF3M, PSMC4, PEPD, PDAP1, HSPBP1, DLG1, GTF2E1, PCYT2, KIF2A, BPNT1, SYNCRIP, MVK, PPL, ATP5F1D, DNAJB4, PFKP, AKR1A1, BLMH, U2SURP, ATP2A2, PIR, KPNB1, RAB35, CDK5, PIP4K2A, GAMT, ANXA1, AKAP12, HSDL2, INA, FKBP3, NDUFS6, ALDH7A1, PSME1, TIMM17A, NOL10, RFC4, NRBP1, CNRIP1, SAR1A, LIMS4, NUP37, PDIA6, BSG, NAE1, RAB18, PTGR1, ATP5F1B, POLR2C, EFL1, TBCE, CD63, CSE1L, MTPN, ABCE1, PSMC2, MLF2, RBM19, EIF4G1, PRKRA, CRTAP, BCLAF1, TNPO3, EIF3E, LOC102724159, NPLOC4, TIMM50, COL6A2, RPS15A, DDX24, PPIE, COPS8, PPP1CB, CBX1, YBX1, SLC7A5, LIG1, DNM2, UGGT1, PSMC1, DPP3, ARHGAP5, GPC4, CSRP2, SUMO2, DOLPP1, SET, THOC2, SMS, EIF3A, ECI2, EMD, RAB10, PTBP1, MCM4, XPNPEP1, CTBP2, HADH, RPS6, SUPT5H, IMPDH2, RFC3, MKI67, ATP5F1A, RAB8B, CAV1, PLEC, PSMD3, SLC30A9, TUBB2B, DYNC1I2, ATL3, CANX, MRPS27, STX6, SDHB, EIF3D, RFC1, NMD3, LMAN2, CPNE3, GLMN, NNT, ATXN10, CAPN2, MAP2K1, USP11, IDH3A, NIBAN2, LMNB1, HNRNPLL, SCARB2, USO1, RBBP5, RRP15, ARPC4, EEF2, EML4, CDC73, RPL13, STOML2, HMGB3, DNAJA2, PAK1IP1, IBA57, SURF4, NDUFA9, H1-10, SQLE, DNAAF5, CUL1, NUDC, PAFAH1B3, PDHB, YARS1, NSUN2, FSD1, TRMT6, HNRNPF, ACADVL, HNRNPH3, PRKAR2A, DHCR24, NCAPG, POLR1C, PSME4, SEC62, NSDHL, CTPS1, MFAP1, ARPC2, UBE2K, SRSF5, H6PD, RAB6A, CTNNB1, ACTN2, INS, EIF4A3, LBR, PJA2, ABHD14B, YWHAB, PRDX6, RPLP1, P4HA2, EIF2B1, SMARCA5, POLR1B, EIF2AK2, SUN1, SNX9, HNRNPA0, TPD52L2, HSPA1B, COPB2, TIMP3, RTN4, SNX27, ABCB7, CYRIB, PHF5A, MRPL15, NONO, BZW2, SLC1A5, RPL35A, MYDGF, LSG1, ACSL4, CTPS2, TM9SF4, RRM1, SEL1L, SEC61A1, SUMO1, EIF5B, HSD17B7, KRT18, PHF8, CYP51A1, IMPA1, NIP7, H2AZ1, RFC2, SCYL1, TXN, AIMP1, ATL2, EPB41L2, EEF1A2, RECQL, PPP1R7, HPRT1, COPA, NQO1, CHD1, CBX3, UBQLN1, PUF60, PDCD6IP, ILKAP, ESYT1, CPSF3, RPS13, AP3B1, G3BP2, OSBPL9, CDIPT, PTGES2, MCM2, NUP214, FLNA, NPEPPS, IDH1, RPS27A, DDT, RPS28, TRAM1, SMC2, KRT1, FBL, CCT4, XPO7, SPTAN1, RPS8, PHAX, IDH3B, MYL12A, KIF5B, ACTR2, NCK1, HSPA12A, ADAR, FAM91A1, PPWD1, G3BP1, EHD2, SRRT, KCMF1, CDK1, TBCB, SCRN1, RANBP6, HSPH1, ACTR3, SELENOI, GPD2, SEC24C, PSMD4, EIF2D, ST13, GYS1, SEC13, DNAJC13, RAB5C, SELENBP1, HNRNPC, PRKCA, OPA1, GSR, SRPX, CSDE1, JMJD6, ACTG1, HADHB, COMMD9, SLTM, CCT5, ELP3, RPL10, HSPA9, DDX5, RAB8A, MDH1, CPNE1, WDR43, NSFL1C, GAA, PPA1, SNW1, ACOT7, PGP, RALY, EMG1, SEC24D, NME1-NME2, CRABP1, SRP72, KTN1, CAPZA1, ITGAV, SRPRA, PA2G4, ATP5PB, ALDH1B1, HMGN2, SRSF9, WDR36, GLRX3, GNPDA1, EIF4A2, RANBP2, SUGT1, LRRC59, SEC24A, DARS2, HGS, TAF15, INTS14, RIC8A, MBD3, YWHAE, CWC22, SLC39A14, EIF2S1, COPS2, RNASEH2A, VIM, CALM3, KIF23, MACF1, PPID, PARK7, QRSL1, ADSS2, NCAPD2, CYB5B, CLEC2B, FH, KRT5, IDH2, GRB2, API5, TKFC, TCP1, MCM3, SEC23A, NGFR, WBP11, PRPF6, SCAMP3, ALB, FADS2, IAH1, BZW1, ORC4, TMOD3, TLN1, DBT, RAB5B, CNN2, SERPINB1, SRRM2, ALDH2, NIF3L1, NELFB, NXN, ZNF638, DHFR, SCAMP1, HSP90AB1, HSD17B4, ANAPC1, BTF3, CDC42, TPM1, TWF2, RDX, P4HB, DEK, ARRB1, RTF1, ILF3, COTL1, ALDH9A1, NUTF2, NUP133, PHGDH, LUC7L3, TXNDC17, DRG1, MIF, RHOT2, CLINT1, PYGB, HEXB, PCM1, MT-CO2, RNPEP, TRMT2A, XRCC6, EXOC2, GOT2, PSMC5, SART1, PSIP1, PCNP, NUCLEOLIN, DCTN5, H1-2, SFXN1, CAVIN1, PAFAH1B2, BAX, PPME1, NOLC1, TFG, NUP107, PNP, PLD3, DNAJA3, PBK, GPX1, NAA15, AP3M1, PRRC1, ENOPH1, PSMD7, AP1G1, HRNR, EIF2B4, SPTBN1, TKT, SHMT2, HNRNPM, COL1A1, ASPH, QARS1, MTR, HNRNPL, RBM25, GNL1, NANS, CPSF6, RASA1, USP10, GLB1, XPOT, LRRC58, SLC2A3, RPL13A, NRAS, ARMC6, CD81, UFL1, SARS2, CMBL, SRSF1, FAU, PRDX4, CHI3L1, PDXK, PAFAH1B1, AAR2, NDUFAF2, ABCD3, DPYSL4, STRN, SNRPA, HSP90B1, PSMA2, KRT14, POFUT1, C1orf198, RPL31, PSMD6, LIMA1, SEPTIN8, ADAM9, UBE2V1, ACTR1A, SUPT6H, SERBP1, SF3B1, RANBP1, CERS2, NES, FAH, SLC35B2, RPF2, GLOD4, METAP2, SVIL, GALNT2, ADSL, SEC23B, ITGA5, PSMG1, CD109, MARCKS, PRIM2, FUBP3, AP2A1, TIGAR, NOL11, PARN, PBXIP1, COL18A1, TJP1, GSTM2, MAPRE1, IMMT, EHD4, RPL5, OGDH, NXF1, PSMC6, SNX2, MOCS3, PIGS, ANP32A, ETFA, RAB14, SEC23IP, COMT, PSPH, PSMG3, HBS1L, PMPCA, SETD7, WDR75, NUP210, FASN, NOC2L, CPVL, NSUN6, LIN28B, USP39, SUCLA2, ZNF622, GPATCH4, TIPRL, XPO1, HCFC1, CDC42EP3, PRPF4, C5orf22, ACTR8, GYG1, NUP155, NCAPH, DAZAP1, TSR1, C11orf58, TMEM33, RAB4A, PTDSS1, PCCB, CARS1, PSMB2, DDX56, PURA, SEC61G, CEBPZ, PSMB6, HSPE1, PCMT1, SMU1, MPDU1, OSBPL8, HSPD1, TRIM28, PRPF40A, ZWILCH, SFPQ, EEF1A1, FLII, NUMA1, CDKAL1, CUL4B, DPM1, GTF2F1, KIRREL1, RPL7, AK1, MBOAT7, YY1, UTP20, UQCRFS1, KIF11, PMPCB, LMAN2L, AP3D1, EEF1B2, ARIH2, MSH6, EEF1G, PSMA7, MMUT, ENO2, LYPLA1, KDM3B, TXNDC5, CPOX, SNRNP70, ACSS3, SPR, ACTL6A, IGF2BP3, CCAR2, DDAH1, SETD3, PIN1, NDUFV1, ACBD3, ALG11, GIGYF2, DTD1, MSN, NOL6, TOR1AIP1, TMED7-TICAM2, RPL14, RPP40, EFHD2, PFKM, DUT, H4C1, AVL9, UBA2, BUB3, CDS2, HPCAL1, NAT10, CA12, SRRM1, DNAJC10, HNRNPK, SOD1, AKAP8, CNP, HAT1, PRPF8, SPARC, PRMT5, WDR74, EIF5, SAE1, HEBP2, APEH, TNPO2, NAXE, RAB7A, ERLIN1, SEPTIN2, RNASEH2C, UCHL1, PSMB4, PPP2CA, DDX47, VCL, EIF3G, LGALS3, WFS1, STT3B, STAT3, PRP4K, VRK1, NPM1, SART3, THOC3, AUP1, CEP170, KRT16, RPS16, ALYREF, RBM8A, ETF1, PRDX3, MAP2K2, CBR1, BTF3L4, CFL1, ILF2, DKC1, ERO1A, MACROH2A1, RPL19, ABCF1, TTLL12, EIF2A, CLASP1, ARL6IP5, TCERG1, KRT2, ELP1, CCT7, TPI1, BCAT1, RPS5, SRSF7, CTNND1, CDV3, RPRD2, IPO5, LDHB, PTPN1, LSS, ECHDC1, GTPBP4, GXYLT1, YWHAZ, ASMTL, U2AF1, HDGFL3, PLPBP, UBE2G1, TOMM70, ERP44, MYL6, NASP, RBM14, APEX1, RPL18, PLIN3, GSTO1, PPAN, SRP68, MTHFD1, UBE2N, CNTNAP1, UAP1, UTP25, SNRNP27, SLC25A4, THBS1, MYO1B, DCAF1, DNTTIP2, TM9SF2, RPS24, HNRNPUL1, RPL3, PXDN, TNC, ETFB, LPCAT1, EPS8, CD44, KHSRP, HNRNPA2B1, KLC1, M6PR, WDR77, HSP90AA1, EIF2S3, IQGAP1, SLC25A1, CS, ATP6V1H, MYO6, CHERP, OSBP, RPS20, PXN, FARSA

Column: noaf033_suppl_supplementary_tables.xlsx-Supp_table12-Unnamed_1
Genes (258): CLIC1, CCT3, PPA1, SND1, RTN4, LAMB1, LSAMP, ACAT1, SRP54, TUBB2B, TIA1, TPM4, PPAT, FARSA, BOP1, HMGCS1, LAMC1, TCP1, MOGS, GNL2, AHSA1, PAICS, PSMA2, FBL, RPS15A, PDHA1, ENO3, CORO1C, CS, USP14, EIF3I, MYO6, ANXA6, KRT2, HNRNPDL, CAP1, DDX39B, PSMB7, PSMC3, PLIN3, SRSF6, MACROH2A1, COPB2, NEFL, ETFA, RBM39, SP1, CDH2, PSMC4, LAMP1, NOP58, HDGFL2, VPS4B, GSR, KRT14, LONP1, DYNC1I2, HRNR, WBP11, GRHPR, IFI16, PPM1G, PPP1R10, DHX36, ACADVL, UGGT1, KPNA4, MCM4, RPL17, NOP56, CNOT12, PEBP1, PRRC2B, HK1, PLOD3, MT1F, PMPCB, AIFM1, PSMB1, ATP6V1B2, ERP29, HADHB, ZC3H14, PRRC2C, SARS1, SART1, GET3, FKBP10, PNPT1, DDOST, LIG1, RPL35, BUB3, BLVRA, PTGFRN, RTCB, UAP1, SORD, TALDO1, MTDH, DECR1, SCRIB, PCM1, NOVA1, P4HA1, CHERP, TNC, RPS6KA3, MYL12A, EPHX1, COL1A2, PPP2R2A, FEN1, CAD, PFAS, KRT16, DDB1, RPL36, DARS1, TFRC, SNRPD2, TRAP1, HIRIP3, ALYREF, ESD, KRT6C, NONO, DPYSL3, SF3B1, SPTAN1, FXR1, CBX5, CDC42, PLOD1, AGFG1, GTF2F2, KRT1, RUVBL1, HADH, CAMK2D, SELENBP1, HSPA4, LRRFIP1, ACOT7, RHOA, BCAP31, CTSD, USO1, LARP4, SAFB2, PICALM, SON, SAE1, PCBP1, MPHOSPH10, KRT5, SELENOH, SP100, GALNT2, NAA15, SMC2, BCS1L, HBB, LYAR, CTSC, TMPO, MCM7, GLUD1, CKB, NPEPPS, PSIP1, FTSJ3, UBXN7, PGM1, PPP2R1A, RPL32, EIF2S3, PRPF40A, GLS, CPSF6, ST13, DCD, TPD52, MEPCE, ATP5PO, CYCS, DKC1, RPN1, SRSF4, RPL13, NDUFS6, NAP1L1, HSPA4L, KIF5B, RAB2A, GNL1, PCBP2, EIF3H, GFAP, PITPNB, EDC3, SART3, LGALS3, UBA2, MYH10, KRT10, PSMB6, EIF3B, IMMT, SLC3A2, MT2A, MTA2, RNH1, AGPS, CFDP1, EPRS1, OPA1, ZC3HAV1, PRPS2, PRRC2A, PSMB5, TIMM44, EIF5, LARS1, RPS15, CNN2, IPO7, MAPK1, MYBBP1A, CHCHD3, TPX2, EIF3G, HSPB1, CFL1, TOP2B, HDGFL3, TLN1, XRCC5, DNAJC10, PRDX5, EIF2AK2, NUP35, ZMYND8, RBM8A, CPNE1, ASNS, USP7, MARCKS, CPNE3, SRP68, DEK, CSE1L, BRD4, LASP1, OXCT1, CALM3, TMA7, KRT9
